Paper: PMC10923842
Gene lists read by software from the paper's tables and supplementary files (Rummagene). Names were converted to human gene symbols, whatever the organism studied; row order is not kept.

Column: main.nxml-Table_2-Clusters; main.nxml-Table_4-Cluster
Genes (5): KRT1, KRT3, KRT4, KRT5, KRT7
